Paper: PMC13022187 (part 1 of 2)
Source: Rummagene, which extracts columns of genes from supplementary tables. Genes are given as human symbols even where the study used another organism, and not in the table's order.

Column: 42003_2026_9595_MOESM3_ESM.xlsx-Table_S7-Table_S7_The_final_skeletal_muscle-specific_background_network
Genes (1707): ABHD11, ABHD16A, ABHD5, ABI1, ABI2, ABLIM1, ACOT7, ACTB, ACTMAP, ACTN1, ACTN2, ACTN4, ACTR10, ADAM33, ADAMTSL4, ADCY4, AGPAT3, AGPAT5, AGTRAP, AIFM2, AIG1, AIMP2, AIRIM, AKAP8L, AKT2, ALKBH4, ALOX5, ALOX5AP, ALX1, ALX3, ALX4, AMOT, AMOTL2, ANAPC11, ANAPC2, ANK1, ANKRD10, ANKRD11, ANKRD2, ANKRD46, ANKS1A, ANKS6, ANP32B, AP1B1, AP1M1, AP2B1, AP2M1, APOL2, APPBP2, APPL2, AQP1, AQP3, AR, ARFIP2, ARHGEF6, ARID3A, ARID5A, ARL6IP1, ARLN, ARMC7, ARNT, ARNT2, ARPC3, ARRB1, ARRDC3, ARV1, ARX, ASAP3, ASCL2, ASMTL, ATF1, ATF2, ATF3, ATF4, ATF6, ATF7, ATG12, ATG4B, ATN1, ATOH1, ATOSB, ATP1B4, ATP23, ATP5F1D, ATP5F1E, ATP5PF, ATP6AP2, ATP6V0C, ATP6V1G1, ATP6V1H, ATPAF2, ATXN1, ATXN7L2, ATXN7L3, AXIN2, BACH1, BACH2, BAG3, BAG4, BAG5, BAHD1, BAIAP2L1, BANP, BARHL1, BARHL2, BARX1, BARX2, BATF3, BBS2, BCAR3, BCAS2, BCL2L13, BCL2L2, BCL6, BCL6B, BEND7, BET1, BEX2, BHLHA15, BHLHE22, BHLHE23, BHLHE40, BHLHE41, BICD2, BIN3, BIRC2, BLCAP, BLOC1S2, BLOC1S5, BLOC1S6, BLZF1, BMAL1, BMF, BNIP2, BNIP3, BNIP3L, BOLA2, BOLL, BORCS6, BRICD5, BRMS1L, BRPF1, BSCL2, BSX, BTBD1, BTNL9, BTRC, BYSL, C11orf68, C14orf119, C14orf180, C14orf39, C1GALT1, C1QTNF1, C1orf216, C1orf35, C1orf50, C1orf56, C2orf68, CACNA1S, CACNG1, CALCOCO1, CALCOCO2, CALM2, CAMK2A, CAMK2B, CAMK2G, CAMTA2, CARD10, CASP7, CAVIN1, CAVIN3, CBFA2T2, CBFA2T3, CBLB, CBX1, CBY1, CCDC106, CCDC112, CCDC125, CCDC136, CCDC146, CCDC167, CCDC28A, CCDC57, CCDC6, CCHCR1, CCN1, CCNC, CCND3, CCNDBP1, CCNH, CCNK, CD53, CD74, CD81, CD82, CDA, CDC14A, CDC23, CDC34, CDC37, CDC42, CDC42EP1, CDH15, CDIPT, CDK16, CDK17, CDK18, CDK4, CDKN1A, CDKN2B, CDKN2D, CDR2, CDR2L, CDS2, CDX1, CDX2, CEBPA, CEBPB, CEBPD, CEBPE, CEBPG, CENPQ, CEP63, CEP70, CEP76, CEP83, CEP85L, CERCAM, CETN3, CFAP53, CFAP68, CGGBP1, CHAF1A, CHERP, CHIC2, CHMP1A, CHRD, CIAO1, CIAO2A, CINP, CIRBP, CKS1B, CLDN5, CLIP4, CLK1, CLK2, CLK3, CLN6, CLP1, CLPP, CMIP, CMTM3, CMTM5, CMTM7, CNIH1, CNOT2, CNRIP1, COG6, COMP, COMT, COPE, COQ8A, COX20, CPEB1, CPNE2, CPSF7, CREB1, CREB3, CREB3L1, CREB3L2, CREB5, CREBL2, CREM, CRTC2, CRX, CRY2, CRYAB, CSF3, CSGALNACT2, CSNK2A1, CSTF2, CSTF2T, CTBP2, CTCF, CTDSP1, CTH, CTIF, CTNNA3, CTSA, CTSZ, CUTA, CUTC, CWF19L2, CXCL16, CYB5R3, CYSTM1, DAZAP2, DBX2, DCAF11, DCBLD2, DCTD, DCTN2, DCTN3, DCUN1D1, DDA1, DDAH2, DDIT4L, DDX17, DDX6, DEF8, DEPDC5, DERL1, DES, DESI1, DESI2, DHPS, DLX1, DLX2, DLX3, DLX4, DLX5, DLX6, DNM2, DNTTIP1, DNTTIP2, DPF2, DPH2, DPRX, DPY30, DPYSL2, DRAP1, DRGX, DTNB, DTX2, DUSP23, DUSP29, DUSP4, DUX4, DUXA, DVL1, DVL3, DYNLL1, DYNLT1, DZIP3, E2F1, E2F2, E2F4, EAF1, EBF1, EBF3, EBP, ECE1, ECHDC1, ECM1, EDC3, EFEMP1, EFEMP2, EGLN3, EGR1, EGR2, EGR3, EGR4, EHF, EIF1AD, EIF2B1, EIF2B2, EIF2B4, EIF3B, EIF3D, EIF4A3, EIF4EBP1, EIF5A, ELF1, ELF2, ELF3, ELF4, ELF5, ELK1, ELK3, ELK4, ELOA, EMD, EMP1, EMP3, EMX1, EMX2, EN1, EN2, ENKD1, ENOX1, EOMES, EPAS1, EPHB6, EPM2AIP1, ERCC1, ERF, ERG, ERG28, ERGIC3, ERMP1, ERRFI1, ESR1, ESR2, ESRRA, ESRRB, ESRRG, ESX1, ETFDH, ETHE1, ETS1, ETS2, ETV1, ETV2, ETV3, ETV4, ETV5, ETV6, ETV7, EVI5L, EVX1, EVX2, EWSR1, EXOC5, EXOC7, EXOC8, EXOSC5, EXOSC7, EXOSC8, EYA2, FAABTP, FAAP20, FAM107A, FAM110A, FAM114A2, FAM161A, FAM168A, FAM168B, FAM222B, FAM241B, FAM3C, FANCL, FARS2, FASTKD4, FAXDC2, FBLIM1, FBLN1, FBXO28, FBXO44, FBXW5, FCER1G, FEV, FGF11, FHL2, FHL3, FHL5, FIG4, FIGLA, FKBP7, FLAD1, FLI1, FNDC3B, FOSL2, FOXA1, FOXA2, FOXB1, FOXC1, FOXC2, FOXD1, FOXD2, FOXD3, FOXI1, FOXJ1, FOXJ2, FOXJ3, FOXK1, FOXL1, FOXO1, FOXO3, FOXO4, FRMD6, FRS3, FSD2, FST, FTL, FXR1, FXR2, FXYD6, FYN, FYRD1, GABARAPL1, GABARAPL2, GABPA, GABPB1, GABPB2, GADD45G, GADD45GIP1, GAS7, GATA1, GATA3, GATA5, GATA6, GATAD2B, GBX1, GBX2, GCC1, GDAP1, GEM, GEMIN2, GFI1, GFI1B, GHITM, GIGYF1, GIMAP1, GIMAP5, GLI2, GLIS3, GLRX3, GLYCTK, GLYR1, GMCL1, GMEB2, GMNN, GNL3L, GOLGA1, GOLGA2, GOLGA6L9, GOLT1B, GOPC, GORAB, GORASP2, GPANK1, GPATCH2L, GPKOW, GPM6B, GPRASP3, GPS2, GPSM2, GRAMD2B, GRAMD4, GRB2, GRIPAP1, GRN, GSC, GSC2, GSDMD, GSTZ1, GSX1, GSX2, GTF2B, GTF2H1, GTF2I, GTF2IRD1, GTPBP3, GUCD1, GUCY2D, GYS1, HACD2, HAND1, HAT1, HAUS1, HBP1, HDAC4, HDAC7, HDHD3, HERPUD1, HES6, HEXIM2, HEY1, HGS, HIBADH, HIC1, HIKESHI, HIP1, HIVEP1, HLX, HMBOX1, HMG20A, HMG20B, HMGB3, HMGXB4, HMOX2, HMX1, HMX2, HMX3, HNF1A, HNF1B, HNF4A, HNRNPC, HNRNPF, HNRNPH1, HNRNPK, HNRNPM, HOMER2, HOMER3, HOOK2, HOXA1, HOXA10, HOXA11, HOXA13, HOXA2, HOXA3, HOXA4, HOXA5, HOXA6, HOXA7, HOXA9, HOXB13, HOXB2, HOXB3, HOXB4, HOXB5, HOXB7, HOXB8, HOXB9, HOXC10, HOXC11, HOXC12, HOXC13, HOXC4, HOXC5, HOXC6, HOXC8, HOXC9, HOXD1, HOXD10, HOXD11, HOXD12, HOXD13, HOXD3, HOXD8, HOXD9, HSD17B11, HSD3B7, HSF1, HSF2, HSF4, HSPB7, HSPB8, HTATIP2, ICMT, ID3, ID4, IFI35, IFNGR2, IFT25, IFT38, IGFBP6, IGFN1, IKZF2, IL16, IL3RA, ILF2, IMP4, INCA1, ING5, INO80B, INO80E, INPP5K, INSIG2, INTS10, INTS11, IP6K3, IPO13, IQCE, IQGAP1, IRF2, IRF3, IRF7, IRF9, IRX6, ISL2, ISX, ITGB2, ITGB3BP, ITGB4, ITGB5, ITPKB, JAGN1, JDP2, JOSD1, JPH1, JRK, JSRP1, KANK2, KAT14, KAT5, KATNAL1, KATNBL1, KBTBD7, KCNJ2, KCTD1, KCTD9, KDM1A, KDM8, KEAP1, KHDC4, KIAA0753, KIF16B, KIF9, KIFC3, KLC4, KLF12, KLF13, KLF14, KLF15, KLF16, KLF4, KLF7, KLHDC3, KLHL12, KLHL2, KLHL20, KLHL26, KLHL38, KLHL40, KLHL42, KNOP1, KPNA1, KPNA3, KPNA6, KRT1, KRT13, KRT31, KXD1, L3MBTL2, LAP3, LARP1B, LASP1, LBX1, LBX2, LCP2, LDB2, LDHB, LDOC1, LEF1, LENG1, LENG8, LEPROT, LEPROTL1, LHX1, LHX2, LHX3, LHX4, LHX5, LHX6, LHX8, LHX9, LIMK1, LITAF, LMCD1, LMNB2, LMO1, LMO2, LMO4, LMX1A, LMX1B, LNX1, LONRF1, LPAR6, LPXN, LRIF1, LRRC25, LSM1, LSMEM2, LUC7L2, LURAP1L, LZTS1, LZTS2, MAD1L1, MAD2L1BP, MAD2L2, MAF, MAFB, MAFF, MAFG, MAFK, MAGED1, MAGOH, MAGOHB, MAL, MALSU1, MAN2B2, MAP1LC3A, MAP1LC3B, MAP1LC3C, MAP3K7CL, MAPK1, MAPK1IP1L, MAPK6, MAPK8, MAPK9, MAPKBP1, MAPRE1, MAPRE3, MAX, MBD2, MBD3, MCC, MCFD2, MCRS1, MED18, MED20, MED21, MED25, MED4, MEF2A, MEF2B, MEF2D, MEIS1, MEIS2, MEIS3, MEMO1, MEOX1, MEOX2, MESP1, METTL15, METTL21A, MFAP1, MFF, MGA, MGST2, MGST3, MID2, MIEN1, MIMS2, MIXL1, MLH1, MLLT10, MLPH, MLX, MMP14, MNT, MNX1, MOAP1, MORF4L1, MORF4L2, MORN4, MOSPD3, MPP1, MRFAP1L1, MRPL11, MRPL9, MRPS18B, MS4A7, MSC, MSMO1, MSRB3, MSX1, MSX2, MTCL2, MTIF3, MTURN, MVB12A, MVP, MYB, MYC, MYCN, MYEF2, MYF5, MYF6, MYG1, MYH1, MYH7B, MYLIP, MYNN, MYO1B, MYOD1, MYOG, MYOZ3, NAA10, NAB2, NADK, NADSYN1, NAF1, NAGK, NANOG, NAPB, NAV1, NBL1, NCAPH2, NCK2, NCOA5, NDUFAB1, NDUFAF3, NDUFB2, NDUFB7, NEDD4, NEIL2, NEK6, NEUROD2, NEUROG2, NFAT5, NFATC1, NFE2, NFE2L1, NFE2L2, NFIA, NFIB, NFIC, NFIL3, NFIX, NFKB1, NFU1, NFYA, NFYC, NGLY1, NHLH1, NID2, NIF3L1, NINJ1, NINJ2, NKAPD1, NKX1-1, NKX1-2, NKX2-1, NKX2-3, NKX2-4, NKX2-5, NKX3-1, NKX3-2, NKX6-1, NKX6-2, NKX6-3, NME4, NME7, NMI, NMNAT1, NMRK1, NOAZFP, NOBOX, NOL3, NOP56, NOTO, NOTUM, NOXA1, NPAS2, NR1D2, NR1H3, NR1H4, NR2C2, NR2C2AP, NR2E1, NR2F1, NR2F2, NR2F6, NR3C1, NR3C2, NR4A2, NR4A3, NR5A1, NR5A2, NR6A1, NRF1, NRIP1, NRL, NRM, NSMF, NT5C2, NTAQ1, NTN4, NUDT1, NUDT14, NUDT16L1, NUDT22, NUP54, NUP58, NUP62, NUTF2, NXF1, ODC1, ODF2, OIP5, OLIG1, OLIG2, OLIG3, ONECUT1, ONECUT2, ONECUT3, OPTN, ORMDL1, ORMDL2, ORMDL3, OSBPL3, OSGIN1, OSTF1, OTP, OTUD4, OTX1, OTX2, PACSIN2, PAFAH1B3, PAICS, PAK1IP1, PALMD, PANX1, PATZ1, PAX1, PAX2, PAX4, PAX5, PAX6, PAX7, PAX9, PBX1, PBX3, PCGF1, PDE4C, PDE4DIP, PDE9A, PDGFRA, PDLIM4, PDX1, PEF1, PELI2, PELO, PEX16, PFDN5, PFDN6, PGAP2, PGAP6, PGR, PHC1, PHF1, PHF21A, PHOX2A, PHOX2B, PIAS2, PIBF1, PICK1, PIGP, PIN1, PITX1, PITX2, PITX3, PKNOX1, PKNOX2, PLAAT1, PLAAT3, PLAGL2, PLEKHA4, PLEKHA6, PLEKHB1, PLEKHB2, PLEKHF2, PLIN2, PLP2, PLPPR2, PLSCR3, PM20D2, PMP22, PNKP, PNMA1, PNRC2, POC5, POGZ, POLR1C, POLR2E, POLR2G, POLR2J, POLR2L, POM121, POMC, POU1F1, POU2F1, POU2F2, POU2F3, POU3F1, POU3F2, POU3F3, POU3F4, POU4F1, POU4F2, POU4F3, POU5F1, POU5F1B, POU6F1, POU6F2, PPARA, PPARG, PPIH, PPIL1, PPL, PPM1K, PPP1CA, PPP1R13B, PPP1R16A, PPP1R18, PPP1R27, PPP1R37, PPP2R1A, PPP2R5A, PPP3CA, PPP3CC, PRDM11, PRIM2, PRKAA2, PRKAB2, PRKAG3, PRKAR1B, PRKG1, PRMT5, PROP1, PRPF18, PRPF31, PRPF38A, PRRX1, PRRX2, PSMA1, PSMA4, PSMB1, PSMB4, PSMC4, PSMC5, PSMC6, PSMD9, PSME2, PSME3, PSMF1, PTCD2, PTPN21, PTPN3, PTPN9, PTRH1, PTS, PVR, PXN, RAB22A, RAB29, RAB3IL1, RAB5C, RAB6B, RABAC1, RABGEF1, RAD23A, RAD52, RAD54L2, RALY, RAP1GDS1, RARA, RARB, RARG, RASAL2, RASL12, RAX, RBAK, RBCK1, RBFA, RBFOX1, RBM24, RBM41, RBMX, RBPMS, RBPMS2, RCHY1, RCN1, RCOR3, RECK, REEP2, REEP4, REEP6, REL, RELA, REST, RFC2, RFC5, RFT1, RFX1, RFX2, RFX3, RFX4, RFX5, RFX7, RHBDD1, RHBDD2, RHOBTB3, RHOJ, RHOXF1, RHOXF2, RINT1, RMDN2, RND3, RNF111, RNF144B, RNF168, RNF19B, RNF216, RNF38, RNF4, RNF41, RNF5, RNF8, RNH1, ROM1, RORA, RPIA, RPL22, RPL9, RPP25, RPRD1B, RPS25, RPS6KA2, RPS6KC1, RRAS, RREB1, RRP8, RSRC2, RTL8C, RTN3, RTN4, RTN4IP1, RTP2, RUBCN, RUNX1, RUNX1T1, RUNX2, RUNX3, RUSC1, RUSF1, RXRA, RXRB, RXRG, S100A1, SACM1L, SAMD4A, SAR1A, SAT1, SAXO4, SCAF1, SCAND1, SCD, SCML1, SCN3B, SCNM1, SCRT1, SCRT2, SDC3, SDCBP, SDCBP2, SEC22A, SEC61G, SEMA4C, SERF2, SERGEF, SERINC2, SERP1, SERPINE1, SERPINF1, SESTD1, SF3A2, SF3B4, SFMBT2, SFXN3, SFXN5, SGCB, SGTA, SGTB, SH2B2, SH3GLB1, SH3GLB2, SH3KBP1, SH3RF1, SH3RF2, SHFL, SHOX2, SIAH1, SIRAL2, SIVA1, SIX1, SKP1, SLAIN1, SLC12A4, SLC12A7, SLC1A3, SLC29A2, SLC31A2, SLC35A1, SLC35B1, SLC35H1, SLC38A1, SLC39A9, SLC61A1, SLC71A2, SLC7A1, SMAD3, SMAD4, SMAD9, SMAP2, SMARCD1, SMARCE1, SMCO4, SMG9, SMPD2, SMUG1, SMURF2, SMYD1, SNAI1, SNAI2, SNAP29, SNAP47, SNAPC5, SNAPIN, SNF8, SNIP1, SNRNP25, SNRPA, SNRPB, SNRPB2, SNRPC, SNW1, SNX1, SNX11, SNX18, SNX8, SORBS2, SORBS3, SORT1, SOX1, SOX11, SOX13, SOX14, SOX2, SOX21, SOX3, SOX4, SOX7, SOX8, SOX9, SP1, SP2, SP3, SP4, SP8, SPAG16, SPART, SPATA2, SPATC1L, SPDEF, SPEG, SPG21, SPI1, SPIB, SPIC, SPON2, SPRED1, SPRY1, SPRY2, SPSB2, SQSTM1, SREBF1, SREBF2, SREK1IP1, SRF, SRI, SRP14, SRSF3, SRY, STAT3, STAT5A, STAT6, STK16, STK3, STN1, STOM, STX16, STX1A, STX2, STX3, STX4, STX5, STX7, SUFU, SUMO1, SUOX, SUV39H2, SYNGR1, SYNPO2L, SYS1, SYT11, SYTL2, TACO1, TAL1, TAPBPL, TASOR2, TAX1BP1, TBC1D1, TBC1D15, TBC1D22B, TBCEL, TBP, TBR1, TBX1, TBX15, TBX2, TBX20, TBX21, TBX3, TBX4, TBX5, TCEA2, TCEANC, TCF12, TCF21, TCF3, TCF4, TCF7, TCF7L1, TCF7L2, TCHP, TCP11L1, TEAD1, TEAD2, TEAD3, TEAD4, TECR, TEF, TENT5A, TENT5B, TEPSIN, TEX264, TFAP2A, TFAP2B, TFAP2C, TFAP2E, TFAP4, TFE3, TFEB, TFEC, TFG, TFIP11, TFRC, TGFB1, TGIF1, TGIF2, TGIF2LX, THAP1, THAP4, THAP6, THAP7, THG1L, THOC1, TIMMDC1, TINAGL1, TIPE1, TJAP1, TLCD4, TLE3, TLE4, TLE5, TLX2, TM4SF18, TMBIM6, TMEM106C, TMEM11, TMEM120B, TMEM143, TMEM147, TMEM14A, TMEM14B, TMEM14C, TMEM167B, TMEM182, TMEM203, TMEM208, TMEM218, TMEM222, TMEM237, TMEM243, TMEM254, TMEM267, TMEM41A, TMEM42, TMEM50B, TMEM51, TMEM54, TMEM80, TMEM86A, TMEM86B, TMEM97, TMX2, TNFAIP1, TNFAIP3, TNFRSF10D, TNIP1, TNNC1, TNNI1, TNNI2, TNNT1, TNNT2, TNPO2, TNPO3, TNS2, TOLLIP, TP53BP1, TP53BP2, TP73, TPD52, TPD52L1, TPD52L2, TPM3, TPM4, TPRN, TRAF1, TRAF2, TRAF3, TRAF6, TRAPPC2L, TRAPPC6A, TRIM2, TRIM21, TRIM23, TRIM27, TRIM3, TRIM32, TRIM35, TRIM38, TRIM41, TRIM45, TRIM54, TRIM55, TRIM68, TRIM72, TRIM8, TRIP10, TRIP6, TRMT2A, TSC1, TSC22D1, TSEN54, TSG101, TSHZ3, TSNAX, TSPAN31, TSPO, TSPYL2, TSR2, TSSK3, TSTD2, TTC19, TTC23, TTC5, TTC9C, TTF2, TXLNA, TXLNB, TXN2, U2AF2, UBAP2, UBE2D1, UBE2D2, UBE2D4, UBE2I, UBE2K, UBE2L6, UBE2Z, UBIAD1, UBL4A, UBL5, UBL7, UBP1, UBQLN1, UBQLN2, UBXN11, UBXN7, UBXN8, UFSP1, UGP2, UHMK1, UNC119, UNC50, UNC93B1, UNCX, UNKL, USF1, USHBP1, USP2, USP20, USP21, USP49, USP5, USP54, UTP14A, UTP25, VAC14, VAMP1, VAMP3, VAMP4, VAMP5, VAPA, VAX1, VAX2, VBP1, VCL, VCP, VDR, VEGFC, VENTX, VEZF1, VEZT, VIM, VMP1, VPS25, VPS26C, VPS37B, VPS37C, VPS9D1, VSIG4, VSX1, VSX2, VTA1, WAC, WASHC1, WASHC3, WASL, WBP2, WDR25, WDR5, WT1, WTAP, WWTR1, XAF1, XBP1, XPA, XPNPEP1, YAF2, YES1, YIF1A, YIPF6, YJU2, YOD1, YPEL3, YTHDC1, YTHDF1, YY1, YY2, ZBED1, ZBTB14, ZBTB16, ZBTB18, ZBTB24, ZBTB25, ZBTB26, ZBTB35, ZBTB42, ZBTB43, ZBTB49, ZBTB7B, ZBTB8A, ZC2HC1C, ZC3H10, ZCCHC10, ZCCHC14, ZCCHC17, ZCCHC7, ZDHHC24, ZEB1, ZFHX3, ZFP1, ZFPL1, ZFX, ZIC1, ZIC3, ZIC4, ZMAT1, ZMAT2, ZMAT5, ZMYM5, ZMYND12, ZMYND19, ZNF143, ZNF148, ZNF17, ZNF200, ZNF202, ZNF213, ZNF219, ZNF23, ZNF24, ZNF250, ZNF263, ZNF276, ZNF281, ZNF343, ZNF410, ZNF414, ZNF417, ZNF426, ZNF438, ZNF446, ZNF451, ZNF552, ZNF574, ZNF576, ZNF581, ZNF587, ZNF652, ZNF655, ZNF668, ZNF740, ZNF76, ZNF774, ZRANB1, ZRSR2, ZSCAN21, ZSCAN9, ZUP1
